Paper: PMC9134955
Source: Rummagene, which extracts columns of genes from supplementary tables. Genes are given as human symbols even where the study used another organism, and not in the table's order.

Column: aging-14-204071-s004.xlsx-Supplementary_Table_4-Supplementary_Table_4_Differential_expressed_genes_between_high-and_low-risk_group
Caption: expressed genes, including 1723 upregulated genes and 875 downregulated genes, in the high-risk groups (**Supplementary Table 4**)
Genes (2053): ABCC3, ABCC8, ABI3, ABLIM1, ABLIM3, ABRACL, ACAA2, ACBD7, ACCS, ACE, ACP5, ACSL6, ACSS3, ACTA2, ACTG2, ACTL6B, ACTN1, ACVR2B, ADA2, ADAM11, ADAM12, ADAM19, ADAM22, ADAM33, ADAM8, ADAMTS1, ADAMTS14, ADARB2, ADCY2, ADCY5, ADCYAP1R1, ADGRA1, ADGRB3, ADGRE5, ADGRL2, ADGRL4, ADGRV1, ADHFE1, ADM, ADPRH, ADSS1, AEBP1, AFAP1L1, AFF3, AGMO, AGTRAP, AHR, AJAP1, AJUBA, AK2, AK4, AK5, AKAP5, AKAP6, AKR1C3, ALDH1L2, ALDH2, ALDH5A1, ALDOC, ALG6, ALOX5, ALOX5AP, ALPK3, AMER2, AMER3, AMIGO2, AMZ1, ANG, ANGPT1, ANGPT2, ANGPTL2, ANGPTL4, ANK1, ANK3, ANKRD33B, ANKRD45, ANPEP, ANTXR2, ANXA1, ANXA2, ANXA2R, ANXA5, APLN, APOBEC3C, APOBEC3G, APOC2, APOL1, APOL4, AQP1, AQP5, ARAP3, ARC, ARFGEF3, ARHGAP11A, ARHGAP18, ARHGAP29, ARHGAP44, ARHGDIB, ARHGDIG, ARID5A, ARK2C, ARL4C, ARPC1B, ARPP21, ARRB1, ARSD, ARSF, ARSI, ARSJ, ARSL, ASF1B, ASIC1, ASIC4, ASS1, ATCAY, ATF3, ATF5, ATOH8, ATP1A3, ATP23, ATP2B2, ATP2B3, ATP6V1G2, ATP8A1, ATP8A2, ATP9A, ATRAID, ATRNL1, AURKA, AURKB, AVIL, B2M, B3GNT5, B3GNT7, BACE2, BASP1, BATF2, BATF3, BCAT1, BCL2A1, BCL2L12, BCL3, BCL7A, BCR, BEST3, BGN, BICDL1, BIRC5, BMAL2, BMP2, BRCA1, BRINP1, BRSK2, BSN, BST1, BST2, BTBD17, BTBD19, BTG3, BTN2A2, BUB1, BUB1B, C14orf132, C1QA, C1QB, C1QC, C1QL3, C1QTNF1, C1QTNF6, C1R, C1RL, C1S, C1orf115, C1orf162, C1orf53, C1orf54, C2, C3, C5AR1, C6orf15, C7, C7orf57, C8orf88, CA10, CA12, CA2, CA3, CA9, CABLES1, CABP1, CACNA1A, CACNA1B, CACNA1E, CACNA2D2, CACNA2D3, CACNG2, CACNG3, CACNG8, CADM2, CALB1, CALCRL, CALD1, CALHM6, CALN1, CALU, CALY, CAMK1D, CAMK1G, CAMK2A, CAMK4, CAMKV, CAMSAP3, CAPG, CAPN5, CAPS, CAPZA1, CARD16, CARD19, CARMIL3, CASKIN1, CASP1, CASP3, CASP4, CASP6, CASP7, CASP8, CAV1, CAV2, CAVIN1, CAVIN2, CAVIN3, CBLN1, CBLN2, CBR1, CBX7, CCDC125, CCDC152, CCDC8, CCDC85A, CCDC89, CCDC92B, CCER2, CCK, CCKBR, CCL18, CCL2, CCL3L1, CCL4L2, CCL5, CCN1, CCN4, CCNA2, CCNB1, CCNB2, CCNE1, CCR1, CCR5, CCSER2, CCT6A, CCZ1, CD109, CD14, CD151, CD163, CD248, CD274, CD276, CD300A, CD300C, CD300LF, CD302, CD33, CD38, CD40, CD44, CD48, CD52, CD53, CD58, CD63, CD74, CD93, CDC20, CDC25A, CDC42EP5, CDC45, CDC6, CDCA3, CDCA4, CDCA5, CDCA7, CDCA7L, CDCA8, CDH18, CDH20, CDH22, CDH6, CDHR1, CDK1, CDK2, CDK4, CDK5R1, CDK5R2, CDK6, CDKL5, CDKN2C, CDKN3, CDT1, CEBPB, CEBPD, CELF3, CELF4, CELF5, CELSR3, CENPA, CENPF, CENPH, CENPK, CENPL, CENPM, CENPN, CENPS, CENPU, CENPV, CENPW, CEP135, CEP55, CERKL, CFAP144, CFAP300, CFAP77, CFAP90, CFAP96, CFD, CFH, CFI, CHAF1B, CHCHD2, CHD5, CHEK1, CHEK2, CHGA, CHGB, CHI3L1, CHI3L2, CHIC2, CHODL, CHPF2, CHRM1, CHRM4, CHRNA1, CHRNA4, CHRNA9, CHRNB2, CHST1, CHST2, CHST6, CHST8, CIITA, CIMAP3, CIP2A, CITED1, CKAP2L, CKLF, CKMT1B, CKS1B, CKS2, CLCF1, CLEC11A, CLEC18B, CLEC2B, CLEC2L, CLEC5A, CLEC7A, CLIC1, CLIC4, CLSTN2, CLVS2, CMPK2, CMTM5, CMTM7, CNGA3, CNIH3, CNN1, CNN3, CNNM1, CNNM2, CNPY4, CNR1, CNTN1, CNTN3, CNTNAP2, CNTNAP4, COL12A1, COL14A1, COL18A1, COL1A1, COL1A2, COL22A1, COL26A1, COL3A1, COL4A1, COL4A2, COL5A1, COL5A2, COL6A1, COL6A2, COL6A3, COL8A1, COL8A2, COL9A3, COLEC12, COLGALT1, COPZ2, CORO6, COXFA4L2, CP, CPEB3, CPLX1, CPLX2, CPM, CPNE6, CPNE8, CPQ, CPVL, CRABP1, CRABP2, CRB2, CREG2, CRHR1, CRISPLD1, CRLF1, CROT, CRTAC1, CRY2, CRYGS, CRYM, CRYZ, CSDC2, CSMD1, CSMD3, CSRNP3, CSTA, CTBS, CTF1, CTHRC1, CTIF, CTNNA3, CTSB, CTSC, CTSK, CTSL, CTSS, CTSZ, CTTNBP2, CUL7, CUX2, CXCL1, CXCL10, CXCL11, CXCL13, CXCL14, CXCL3, CXCL8, CXCL9, CXCR4, CXXC4, CYBA, CYFIP2, CYP1B1, CYP27B1, CYP4X1, CYS1, CYTH4, CYTIP, CYTL1, DAAM2, DACH2, DBF4, DCBLD2, DCN, DCTD, DDIT3, DDIT4L, DDN, DDOST, DDX25, DDX60L, DEDD2, DENND2A, DEPDC1B, DEPP1, DES, DGCR6, DGKB, DGKI, DIRAS2, DIRAS3, DISP3, DKK1, DLG2, DLGAP1, DLGAP3, DLGAP5, DLL3, DLL4, DLX1, DLX5, DMRTA2, DNAI4, DNAJC12, DNAJC6, DNALI1, DNM3, DOC2A, DOC2B, DOCK3, DOK3, DOK6, DPEP1, DPP10, DPY19L1, DPYD, DRAXIN, DRC9, DRP2, DSCAM, DSCAML1, DSN1, DTL, DTX3L, DTYMK, DUSP10, DUSP23, DUSP26, DUSP4, DUSP5, DUSP6, DUSP9, DYNC1I1, DYNC2I2, DYNLT3, DYNLT5, DYRK3, E2F1, E2F2, ECE1, ECHDC2, ECM1, ECM2, ECRG4, ECSCR, ECT2, EDEM2, EEF1AKMT3, EFEMP1, EFEMP2, EFHC2, EFNA4, EFNB1, EFNB2, EGFR, EHD2, EHD3, EHD4, ELAVL2, ELF4, ELFN2, ELK3, ELN, ELOVL2, EMB, EME1, EMILIN1, EMILIN2, EMILIN3, EMP1, EMP3, EN1, EN2, ENG, ENHO, ENPEP, ENTPD2, EOLA1, EPCIP, EPHA2, EPHA3, EPHB1, EPHB4, EPHB6, EPSTI1, ERBB2, ERBB4, ERC2, ERI1, ERRFI1, ESM1, ETNK2, ETNPPL, EVA1B, EVA1C, EVC, EXO1, EYA1, EYA2, EZH2, F11R, F13A1, F2RL1, F3, F5, FA2H, FAAP24, FABP5, FABP7, FAIM2, FAM110B, FAM110C, FAM111A, FAM111B, FAM114A1, FAM131C, FAM133A, FAM13C, FAM163B, FAM171A1, FAM181A, FAM20A, FAM20C, FAM221A, FAM222A, FAM81A, FANCD2, FANCI, FAS, FAXC, FBLIM1, FBLL1, FBLN1, FBLN5, FBLN7, FBP1, FBXL16, FBXO17, FBXO41, FCER1G, FCGBP, FCGR1A, FCGR2A, FCGR3A, FCHSD1, FCHSD2, FERMT1, FERMT3, FES, FEZF2, FGF12, FGF13, FGF17, FGFBP2, FGFBP3, FGFRL1, FGL2, FHDC1, FHL3, FHOD1, FILIP1L, FKBP10, FKBP5, FKBP9, FLNA, FLNC, FLRT1, FMOD, FN1, FNDC3B, FOLR1, FOSL1, FOSL2, FOXJ1, FOXM1, FOXS1, FPGT, FPR1, FPR3, FRA10AC1, FREM2, FREM3, FRRS1L, FRY, FRZB, FST, FSTL1, FSTL5, FTL, FUCA1, FUCA2, FUT9, FXYD5, FXYD6, FXYD7, FZD1, FZD2, FZD5, FZD6, FZD7, G0S2, GABBR1, GABBR2, GABRA1, GABRA3, GABRA5, GABRB1, GABRB2, GABRB3, GABRD, GABRG1, GABRG2, GAD1, GAD2, GADD45A, GAL3ST4, GALM, GALNT13, GALNT14, GALNT17, GALNT9, GAP43, GAREM2, GAS1, GAS2L3, GBP1, GBP2, GBP3, GBP4, GCH1, GDA, GDAP1L1, GDF10, GDF15, GDPD2, GFOD1, GFRA1, GGH, GGTA1, GIMAP2, GINS1, GINS2, GJA4, GJB2, GJC1, GLA, GLI3, GLIPR1, GLMP, GLRA3, GLRX, GLT1D1, GLUD1, GMFG, GMPR, GNAI1, GNAL, GNAO1, GNG11, GNG12, GNG3, GNG5, GNGT2, GOLT1A, GPC1, GPC3, GPIHBP1, GPNMB, GPR158, GPR17, GPR183, GPR27, GPR3, GPR65, GPX7, GPX8, GRAMD1B, GRIA1, GRIA2, GRIA4, GRID1, GRID2, GRIK1, GRIK2, GRIN1, GRIN2A, GRIN2C, GRIN3A, GRK3, GRM3, GRP, GSAP, GSC, GSDMD, GSX2, GTSE1, GUSB, GZMA, H1-2, H2AC20, H2AC8, H2AJ, H2BC12, H3-3A, H3C6, H4C5, H4C8, H4C9, HAMP, HAPLN1, HAPLN3, HAS2, HAUS1, HAVCR2, HBA1, HCN1, HCST, HDAC4, HDHD3, HEBP2, HECW1, HELZ2, HERC5, HES6, HEXB, HFE, HILPDA, HIP1R, HIPK2, HJURP, HK2, HK3, HLA-A, HLA-B, HLA-C, HLA-DMA, HLA-DMB, HLA-DOA, HLA-DPA1, HLA-DPB1, HLA-DQA1, HLA-DQA2, HLA-DQB1, HLA-DQB2, HLA-DRA, HLA-DRB1, HLA-DRB5, HLA-F, HLF, HLX, HMGB2, HMGCLL1, HMGN2, HMGN5, HMMR, HMOX1, HMX1, HOPX, HOXA10, HOXA5, HOXB2, HOXB7, HOXC10, HOXC4, HOXD10, HOXD13, HOXD8, HOXD9, HP, HPCA, HPCAL4, HPSE2, HRH1, HRH3, HROB, HS3ST3B1, HS3ST4, HS6ST3, HSD3B7, HSF2BP, HSPA12A, HSPB1, HSPB6, HSPG2, HTATIP2, HTR2A, HTRA3, HYCC1, IBSP, ICAM1, ICAM5, IER5L, IFI27, IFI35, IFI44, IFI6, IFIH1, IFITM10, IFITM2, IFITM3, IFNGR2, IFT22, IFT56, IGF2, IGF2BP2, IGFBP2, IGFBP3, IGFBP4, IGFBP5, IGFBP6, IGFBP7, IGFLR1, IGFN1, IKBIP, IL13RA2, IL18, IL1R1, IL1RAP, IL2RG, IL32, IL4I1, IL6, IMPA2, INA, INAFM1, INSYN2B, IPCEF1, IQGAP1, IQGAP2, IQGAP3, IQSEC3, IRAG1, IRAK2, IRF1, IRF7, IRX2, ISG15, ISLR, ISLR2, ISYNA1, ITGA1, ITGA2, ITGA3, ITGA5, ITGA7, ITGAL, ITGB1, ITGB2, ITGB3BP, ITPKC, ITPRIPL1, JAG1, JAK3, JAKMIP3, JCHAIN, JPH3, JPH4, KAT6B, KATNAL2, KCNAB1, KCNAB2, KCNB1, KCNC1, KCNC2, KCNE3, KCNE4, KCNE5, KCNH8, KCNIP2, KCNIP3, KCNJ11, KCNJ3, KCNJ4, KCNJ9, KCNK3, KCNMB1, KCNN1, KCNN3, KCNQ5, KCTD4, KDELR1, KDELR2, KDELR3, KHDRBS2, KHNYN, KIAA0040, KIAA0513, KIAA1549L, KIAA1755, KIF13A, KIF15, KIF18B, KIF1A, KIF20A, KIF21B, KIF23, KIF26A, KIF2C, KIF3A, KIF3C, KIF4A, KIF5C, KIF9, KIFC1, KIRREL1, KLHDC8A, KLHL32, KLHL4, KLRC2, KLRC3, KLRC4, KNTC1, KPNA2, L1CAM, LAIR1, LAMA2, LAMA4, LAMB1, LAMC1, LAMC3, LAP3, LAPTM5, LASP1NB, LATS2, LCNL1, LCP2, LDAF1, LDHA, LEFTY2, LGALS1, LGALS3, LGALS3BP, LGR5, LGR6, LHFPL4, LHX5, LIF, LILRA2, LILRB1, LINGO1, LMNA, LMNB1, LMO1, LMO2, LOX, LOXL1, LOXL2, LOXL3, LPAR6, LRATD2, LRFN2, LRFN5, LRIG1, LRP1B, LRP4, LRR1, LRRC17, LRRC2, LRRC25, LRRC32, LRRC4, LRRC61, LRRC8A, LRRN4CL, LRRTM2, LRRTM3, LRRTM4, LRTM2, LSP1, LTBP1, LTBP2, LTBR, LTF, LUM, LUZP2, LXN, LY96, LYN, LYPD6, LYPLA1, LYZ, LZTS1, MACROH2A2, MAD2L1, MAGEE1, MAL2, MAN1C1, MAOB, MAP1A, MAP1LC3C, MAP2, MAP2K3, MAP3K20, MAP3K6, MAP3K7CL, MAP3K8, MAP7D2, MAPK8IP2, MAPT, MARCO, MARVELD1, MARVELD3, MAST1, MATK, MCAM, MCF2, MCM2, MCM8, MCUB, MDFIC, MDGA2, MDK, MDM2, MDM4, MEGF11, MEIS1, MELK, MEOX2, MEST, MET, METTL1, MFAP2, MFAP4, MGARP, MGP, MGST2, MICA, MICALL2, MICB, MILR1, MKI67, MKX, MMD2, MMP14, MMP19, MMP2, MMP25, MMP7, MMP9, MN1, MND1, MORN3, MORN5, MOXD1, MPPED1, MPZ, MR1, MRC2, MREG, MRGPRF, MRO, MRPS12, MRPS15, MRPS17, MS4A4A, MS4A6A, MSC, MSN, MSR1, MT1A, MT1E, MT1H, MT1M, MTMR11, MTMR7, MTTP, MTURN, MUC1, MX1, MXD3, MXRA5, MXRA7, MXRA8, MYBL2, MYBPH, MYCBP, MYCBP2, MYD88, MYH7, MYL12A, MYL9, MYO16, MYO1B, MYO5A, MYO5C, MYOF, MYORG, MYT1, MYT1L, NALCN, NALF1, NAMPT, NAP1L2, NAP1L3, NAPB, NCAM2, NCAPG, NCAPH, NCF2, NCF4, NCOR2, NDC80, NDRG2, NECAB2, NECTIN1, NECTIN2, NEFH, NEFL, NEFM, NEGR1, NEK2, NEK6, NELL1, NET1, NEU4, NEURL1, NEUROD2, NEUROD6, NFAM1, NFE2L3, NFKBIZ, NGB, NGEF, NGFR, NIBAN1, NID1, NID2, NIPSNAP2, NIPSNAP3A, NKAIN3, NKD1, NKG7, NKX2-5, NLRC5, NMI, NMNAT2, NMNAT3, NNAT, NNMT, NOG, NOS2, NPC2, NPM2, NPNT, NPTX1, NPTX2, NR2E1, NR2F2, NRG3, NRGN, NRM, NRP1, NRSN1, NRXN1, NRXN3, NSG2, NTAN1, NTM, NTN4, NTNG2, NTRK2, NTSR2, NUAK2, NUF2, NUP107, NUSAP1, NXPH1, NXPH4, NXT1, OAS1, OAS2, OAS3, OASL, OCIAD2, OIP5, OLFM3, OLFML2A, OLFML2B, OLFML3, OLIG1, OLIG2, OMG, OPCML, OPHN1, OPLAH, ORC1, ORC6, OS9, OSCAR, OSM, OSMR, OSTC, OTOS, OTUD7A, OTX1, OXTR, P2RX6, P2RY1, P3H1, P3H2, P4HA2, PABPC1L, PABPC5, PACSIN1, PAK3, PAK5, PAMR1, PARP12, PARP9, PARVG, PBK, PCBP3, PCDH15, PCDH7, PCDHB7, PCDHGA10, PCDHGA11, PCDHGA3, PCDHGA5, PCDHGB5, PCED1B, PCLAF, PCNA, PCOLCE, PCOLCE2, PCSK2, PCSK6, PDCD1LG2, PDE1A, PDE2A, PDE8B, PDGFA, PDGFD, PDGFRL, PDIA4, PDIA5, PDK3, PDLIM1, PDLIM3, PDLIM4, PDLIM7, PDPN, PDZD4, PDZD8, PEX5L, PGAP4, PGK1, PHACTR1, PHACTR3, PHETA2, PHF11, PHF24, PHLDA2, PHTF1, PHYHIP, PHYHIPL, PI3, PID1, PIH1D2, PIM1, PIMREG, PINLYP, PIPOX, PIRT, PITPNM3, PKIB, PKMYT1, PLA2G2A, PLA2G2C, PLA2G4A, PLA2G5, PLAAT4, PLAAT5, PLAT, PLAU, PLAUR, PLBD1, PLCB1, PLCH2, PLCL1, PLCXD3, PLEK, PLEKHA4, PLEKHM3, PLIN1, PLIN2, PLK1, PLK3, PLK4, PLN, PLOD1, PLOD2, PLOD3, PLP2, PLPPR1, PLPPR3, PLS3, PLSCR1, PLVAP, PLXDC1, PNCK, PNMA3, PNMA8B, PNPLA4, POC1A, POGLUT3, POLR2F, POLR2L, POSTN, PPCS, PPFIA2, PPIA, PPIC, PPM1L, PPM1M, PPP1R16B, PPP1R1A, PPP1R3B, PPP2R2C, PPP4R4, PRC1, PRDX4, PRF1, PRKCB, PRKCE, PRKCG, PRKCZ, PRLHR, PROCR, PROM1, PROS1, PRPS2, PRR11, PRR36, PRRT1, PRSS23, PRSS35, PSD, PSMB8, PSMB9, PSPH, PSRC1, PSTPIP1, PTER, PTGES, PTGFRN, PTGS1, PTGS2, PTHLH, PTN, PTPN5, PTPRC, PTPRN, PTPRT, PTTG1, PTX3, PVALB, PYCARD, PYGL, QNG1, QPCT, RAB11FIP4, RAB27A, RAB27B, RAB32, RAB34, RAB36, RAB3A, RAB3C, RAB42, RAB6B, RAB7B, RAC2, RAD51, RAD51AP1, RAD54L, RALYL, RAMP3, RAP1B, RAP2A, RAPGEF4, RARRES1, RARRES2, RASAL1, RASGEF1C, RASGRF1, RASGRF2, RASL10A, RBFOX1, RBFOX3, RBM47, RBMS1, RBP1, RBPMS, RCAN1, RCN3, RCOR2, RDH10, REEP4, RELB, RELN, REM1, REPS2, RET, REXO2, RFC2, RGMB, RGN, RGR, RGS1, RGS16, RGS3, RGS4, RGS7, RGS7BP, RGS9, RHBDL3, RHOC, RHOD, RHOJ, RIBC1, RICTOR, RIMBP2, RIMS1, RIMS2, RIMS3, RIN1, RINL, RIPPLY2, RMI2, RNASE2, RNASE3, RNASE6, RNASEH2A, RND3, RNF122, RNF135, RNF150, ROMO1, RPA3, RPL39L, RPRM, RRAS, RRM2, RSAD2, RSPH1, RSPH4A, RTN1, RTN4R, RTN4RL1, RTP4, RTP5, RUBCNL, RUNDC3A, RUNX1, RYR1, RYR3, S100A10, S100A11, S100A13, S100A16, S100A2, S100A3, S100A4, S100A6, S100A8, S100A9, S1PR3, SAA1, SAA2, SACK1D, SAMD11, SAMD9, SAMD9L, SAPCD2, SASH3, SAT1, SATB1, SBNO2, SBSPON, SCAMP5, SCD, SCG3, SCGB1D2, SCIMP, SCIN, SCN2A, SCN2B, SCN3A, SCN3B, SCN8A, SCRT1, SCX, SDC1, SDC4, SDHAF3, SEC14L5, SEC24D, SEC61G, SECTM1, SEL1L3, SELENOF, SELL, SEMA3A, SEMA3D, SEMA3E, SEMA3F, SEMA4A, SEMA6B, SERINC2, SERPINA1, SERPINA3, SERPINA5, SERPINB1, SERPINB8, SERPINE1, SERPING1, SERPINH1, SERPINI1, SERTAD1, SERTAD3, SETD9, SEZ6L, SFRP2, SFRP4, SGCD, SGO2, SGSM1, SH2D5, SH3BGR, SH3GL2, SH3GL3, SHANK1, SHANK2, SHC1, SHC3, SHCBP1, SHD, SHISA7, SHISA9, SHISAL1, SHOX2, SIGLEC1, SIGLEC14, SIGLEC7, SIGLEC9, SIRPB2, SIX5, SKA1, SKA3, SKAP2, SLA, SLAMF8, SLC10A4, SLC11A1, SLC12A5, SLC12A7, SLC15A2, SLC15A3, SLC16A3, SLC16A4, SLC17A7, SLC17A8, SLC1A1, SLC1A2, SLC1A4, SLC1A5, SLC22A6, SLC24A2, SLC24A4, SLC25A24, SLC25A27, SLC25A43, SLC25A48, SLC26A2, SLC27A3, SLC29A1, SLC2A10, SLC2A13, SLC2A3, SLC2A4RG, SLC30A3, SLC30A7, SLC32A1, SLC35G2, SLC38A1, SLC38A6, SLC39A8, SLC43A3, SLC47A1, SLC47A2, SLC49A3, SLC4A10, SLC60A1, SLC66A3, SLC67A1, SLC6A1, SLC6A17, SLC6A7, SLC7A14, SLC7A3, SLC7A7, SLC8A2, SLC8A3, SLCO1A2, SLIT1, SLITRK1, SLITRK5, SLN, SLPI, SMAD9, SMC4, SMIM10, SMIM10L2B, SMIM18, SMIM3, SMIM43, SMIM45, SMO, SMOC1, SMPD3, SMS, SMYD2, SNAI1, SNAI2, SNAP25, SNAP91, SNCA, SNCB, SNCG, SNORC, SNRPD2, SNRPE, SNRPG, SNX10, SNX22, SOCS1, SOCS2, SOCS3, SOD2, SOD3, SORCS3, SOWAHA, SOX6, SOX8, SP100, SP140L, SPA17, SPAG1, SPAG4, SPAG5, SPATA6, SPATS2L, SPC24, SPEF1, SPHK1, SPHKAP, SPI1, SPINK8, SPMIP4, SPMIP6, SPOCD1, SPOCK1, SPON2, SPP1, SPRED3, SPRN, SPRY1, SPRY2, SPRY4, SPTBN2, SQOR, SRGN, SRPX2, SRRM3, SRRM4, SSH3, SST, SSTR1, SSTR2, ST14, ST6GAL2, ST8SIA3, ST8SIA4, STAB1, STAC, STAT1, STC1, STEAP1, STEAP3, STK17A, STK32B, STK40, STMN2, STOX1, STUM, STX1A, STX1B, STXBP1, STXBP5, STXBP5L, STXBP6, SULF2, SULT4A1, SUMF2, SUSD2, SUSD5, SV2B, SVOP, SWAP70, SYDE1, SYN1, SYN2, SYN3, SYNC, SYNGR1, SYNGR3, SYNPR, SYP, SYT1, SYT13, SYT16, SYT4, SYT5, SYT7, SYTL3, TACC3, TAFA1, TAFA2, TAGLN, TAGLN2, TAP1, TBX15, TCEA3, TCEAL2, TCF19, TCIM, TCIRG1, TEAD2, TEAD3, TEAD4, TEF, TEKT1, TENT5A, TENT5B, TES, TEX26, TFCP2L1, TFPI, TFRC, TGFB1I1, TGFB2, TGFBI, TGIF1, THBD, THBS1, THBS4, THNSL2, THSD4, TIFA, TIMELESS, TIMP1, TJP2, TK1, TLCD3B, TLR1, TLR2, TLX1, TM4SF1, TMBIM1, TMCC2, TMCO4, TMEFF2, TMEM100, TMEM106C, TMEM121B, TMEM130, TMEM151B, TMEM158, TMEM165, TMEM176A, TMEM176B, TMEM179, TMEM185B, TMEM196, TMEM220, TMEM221, TMEM255A, TMEM271, TMEM35B, TMEM37, TMEM45A, TMEM51, TMEM63C, TMEM67, TMOD2, TMSB10, TMSB15A, TMSB4X, TMT1B, TNC, TNFAIP2, TNFAIP3, TNFAIP6, TNFRSF10D, TNFRSF11B, TNFRSF12A, TNFRSF14, TNFRSF19, TNFRSF1A, TNFSF10, TNK2, TNNT1, TNR, TOP2A, TOX, TP53I13, TPM4, TPPP, TPPP3, TPST1, TPX2, TRAF5, TRAIP, TRAM1, TREM1, TREM2, TRH, TRIB3, TRIM21, TRIM22, TRIM38, TRIM5, TRIM67, TRIP10, TRIP13, TRIP6, TROAP, TRPV2, TSFM, TSHR, TSPAN31, TSPO, TSPOAP1, TSPYL2, TSTD1, TTC38, TTK, TTPA, TTYH3, TUB, TUBA1A, TUBA1C, TUBB6, TUNAR, TWIST1, TWSG1, TXLNB, TYMP, TYMS, TYROBP, UBE2C, UBE2QL1, UBE2S, UBE2T, UCP2, UGCG, UGT8, UNC13A, UNC5A, UNC79, UNC80, UNC93B1, UPK2, UPP1, UQCRHL, USH1C, USP43, USP54, VAMP5, VAMP8, VASN, VASP, VAV3, VEGFA, VEPH1, VIM, VIP, VIPR2, VKORC1, VMP1, VOPP1, VPS13D, VRK2, VSIG4, VSNL1, VSTM2L, VWA1, VWA5B2, WARS1, WASF3, WDHD1, WDR38, WDR76, WEE1, WFDC2, WIPF3, WIPI1, WNK2, WNT10B, WNT7B, WSCD2, WWTR1, XAF1, XKR7, XKR8, YBX3, YIPF1, YPEL4, ZBTB16, ZBTB42, ZC3H12A, ZC3H12B, ZCCHC24, ZDHHC1, ZDHHC11B, ZDHHC12, ZDHHC22, ZDHHC23, ZFP36, ZFR2, ZIC1, ZMYND10, ZMYND11, ZMYND12, ZNF217, ZNF25, ZNF365, ZNF367, ZNF488, ZNF804A, ZNF816, ZP3, ZWILCH, ZWINT, ZYX
